Paper: PMC3840052
Source: Rummagene, which extracts columns of genes from supplementary tables. Genes are given as human symbols even where the study used another organism, and not in the table's order.

Column: NIHMS525200-supplement-2.xls-Relevant_mut_discovery_screen-Coordinates_over_build_GRCh37
Genes (1109): BLTP1, ZNF654, ARHGEF2, STAG2, ICA1L, PARPBP, KNTC1, SPTBN4, NEB, ADGRG4, TEX10, PLD5, APCDD1L, STING1, CCDC57, KLHL30, CD200R1, NEO1, CCDC73, NAV3, TMEM245, TMC3, PRDX1, TIMM23B, ZNFX1, LEO1, SRRM3, PCNX2, SLC34A2, OBSCN, LY75-CD302, ITPR2, CFAP61, ADGRE3, DENND4A, CFAP46, SGSM1, ETV5, NRAS, ABCC3, KLF3, APBB1IP, OTP, ARHGEF38, PABPC1L, NLRP5, SLC44A3, RAB25, DCHS2, COIL, AHCYL2, KRT222, ZDHHC17, SLC25A11, PRKACG, ZNF202, ITGA10, SHBG, ZNF292, EIF3I, FANCD2, ZSCAN12, BCAS3, ZNF804B, MGA, ENTPD1, AMBN, NCOA6, KCNA2, DNAH9, NME7, GRIN3A, VPS33A, ZIC1, VPS29, EML3, CHRM3, IQCN, CLK3, AGO1, DNAH6, SCN7A, DAZAP1, NRK, GPA33, ADGRV1, PABIR3, PPP2R3A, RREB1, PRRC2C, COL21A1, CDON, PSME2, LRGUK, ADORA3, PLEKHA8, SMC1B, CPSF2, DCC, PROCR, SON, FOXQ1, TOM1, RBM10, TMED7-TICAM2, SLC17A1, HHEX, CFAP47, TDG, LRRC17, TTC13, LRFN5, MCFD2, OR51B6, ZNF85, FBN3, ALS2CL, ANK1, HNRNPD, EPG5, B4GALNT3, PTPN1, CEP128, NF1, GRM4, ADAM8, METAP2, CREM, ABCA13, PRDM2, ANKK1, THOC6, ROR1, TBC1D19, CPD, NOS3, SLC17A2, CES1, KHDRBS2, ITGA8, ZNF513, ANO4, ATP4B, ENPP1, PANK2, ZNF608, RALGPS1, STX1A, CDC37, ATAD5, CHMP7, AICDA, ARL6, ATRNL1, CAPRIN1, NT5C1B-RDH14, ERICH6B, PGM2, POLD3, TRPC7, RIOK2, PER3, COL5A2, RELL2, SLC22A3, ATP11B, AHR, PRX, RER1, CUL3, GAB2, ATRN, PCNX4, RHOT2, CERS4, NLRP12, RAI2, SCN10A, OR11G2, H3C10, SNX25, PCDH9, ARID1A, MAGEB4, BRMS1L, CASP5, PHIP, INSL5, NTRK2, IFT172, NDOR1, GRIK2, ATOSA, DNAH2, ABCA10, PTPRM, HYCC2, PNLIPRP2, HRNR, SYT1, PDZRN3, ADGRL1, TG, SPG11, OR9I1, RBMX, CA5B, UHRF2, MAP7, KMT2C, CNOT1, ITGAE, PPP4R4, SLC26A4, LEMD3, NIPSNAP1, URB2, PARD6B, CENPQ, CCT8, PHLPP2, ZNF264, LRP2, ADAM29, WAC, MAGI3, SOX5, ABCA2, SERINC4, DMRT1, CLMN, SPTAN1, ST8SIA1, ANAPC4, MYEF2, FASTKD2, ZNF583, AMER3, FOXE3, PRKAR2A, ANK2, TSGA10, DEK, ARMC5, SLC15A1, TNFRSF14, ARFGEF2, HIVEP3, SELP, CFAP210, FOXP2, MED12, NSD3, JAKMIP2, SIRT1, TMEM126A, TMTC4, PPP1R9A, CST9L, PHLPP1, SLC25A12, CLPX, PFN2, DENND2B, BCLAF3, NUP42, CDAN1, ELF3, RAPGEF2, BAAT, WNT7B, TRIM55, ODF2, OR10G9, ARPC5, CSTF2T, RYBP, AQR, UGT2B4, LAMA2, IL23R, SIN3A, SLC12A1, CEP89, ZNF428, BRF2, CSRNP3, UBASH3B, SLC6A19, ZNF35, TAMM41, MDN1, GGTLC2, UBN2, MEPE, ZNF423, PHAF1, KAT7, DNA2, XKRX, KCNJ12, MAN1B1, ENOX1, CFL2, MIER1, PI4KA, DNTT, RUNX1T1, TBC1D31, ASXL2, TEX15, LEF1, ULK2, IQGAP2, KCNU1, FAM131A, SSH2, MED12L, APOB, MRTFA, BCOR, AASDH, VSIG10L, SMCHD1, ZIM3, RLF, LDLR, MID2, ATP10B, LRRIQ1, CIITA, AGMO, OVOL1, ZNF318, CEP70, NME8, USP34, WDR33, ING1, CTNND1, PLB1, SESTD1, BACE2, DPH2, DHX32, NLRP2, CDKAL1, ILK, LTBP1, KIF7, WNK1, PDE6C, CUL9, EPHB1, ZNF470, MAMDC4, SSC5D, FANCM, TMED7, PPP1R14D, ANAPC7, BMS1, CHEK2, PKN2, EIF4G3, ANK3, SEC24C, FKBP14, DGKG, CETP, WASHC4, PDE4DIP, TXNDC5, PHF3, MAGEB5, TTC39B, VN1R1, ZNF335, TMEM223, UBR5, ACOT12, RAB11FIP2, TAAR6, GNAO1, KCNAB2, EFHC2, MBD4, ZNF397, UBR4, CLDN16, PTPRD, CNPPD1, FOXF1, CTCF, DCAF1, PLOD2, SORCS1, KLHL11, ACAD11, CNTNAP1, GDNF, QSER1, RBBP6, PCDHGB2, STAM, RFX2, RAB8A, SMYD4, STEAP3, ACTB, SH3D19, SCNN1B, GNAS, BBX, LYST, VPS13D, ZNF674, SYNE2, ABCC9, CFAP70, SLFN13, STUM, NPR1, HAUS3, PLA2G4A, EP300, MSLN, PPP1R3G, HYAL2, GNA13, CCDC17, NUP133, CR2, NT5C1B, MAST4, KCNK15, WWC2, UNC80, ZNF382, FCRL1, RPF2, IMPA1, BEND5, TP53, TBX2, KCNK13, SLC10A5, AKNAD1, DNAJA1, VAT1, BCAT1, DNAAF10, ZSCAN1, HACL2, PHKA2, MLC1, DAGLB, MOV10, PMS2, SP140, FOCAD, SPAG1, ARL14, RNF115, BIRC6, LPAR6, CARNMT1, KCND1, ZNF287, GALNT1, GDE1, MAP3K11, PCBP1, HMCN1, SYCN, PRAMEF11, SKA3, ZNF521, KRT35, PRDX4, LRRC61, RYR3, CDH23, CUBN, CAPSL, PWP2, ADAMTS12, CD68, FOXRED2, RAD54B, SETDB2, HDAC7, UBTF, ANKRD11, CEP192, WWC1, MAP1B, UPF3B, APOBEC3G, OR4C13, FGFR3, TTC14, SND1, FANK1, MGP, KLK3, LHX2, ACVR2A, GOT1, CLASRP, NDC1, ERLIN2, RYR2, ST8SIA6, TOMM34, SH3PXD2A, ATM, TRPV3, NEK4, NPHP3, HOXC5, MADCAM1, ADGRL3, ZNF560, MCC, RFWD3, HIBADH, FLT3, C4orf17, TOX, ID1, PAM, TBKBP1, ZNF624, OPLAH, OR6C1, KRTAP10-9, ZNF462, NBN, TLDC2, ASPM, SRARP, TNNT3, KCNK6, SLFN11, THAP4, SNRNP200, SLC15A2, GRIN2D, DPP7, DMPK, DNAH5, DLD, DRC8, ADAMTS16, CMAS, TMED6, DEFB127, PATL2, RNF149, TYK2, MSANTD3, TCN1, ZNF573, ZNF418, MYO1D, SLC9C2, CAP2, TRIM45, AP1G2, NOC3L, RHOB, DEPDC1B, LIPG, C11orf65, HERC1, JUP, BSN, IMPACT, TMEM117, CUL4A, SLC9A2, YWHAE, NUP93, CHD4, DOCK7, CYP4F11, FCHO1, ANLN, RNF19B, GNB5, CFAP69, HEATR5A, ZNF616, PCSK1, RELN, ACOD1, TBPL1, RTL10, SPEN, EHBP1, SLC9C1, CSE1L, MIB1, CMYA5, MACF1, MYH9, SLAMF6, ZNF365, B9D1, OR8U1, PIF1, INTU, ZNF18, LRIG1, TAF5, USP1, HYCC1, MCCC1, PCDHGB6, PRSS3, RHOA, SLK, SIX4, TMEM35A, NCAM2, CCDC69, PCDHB12, MROH7, GRIK3, PLXNA4, CACNG5, HELLS, IMP3, ADD3, SLC44A2, LARP4B, CDKN1A, THSD7B, TRAPPC6B, ZNF214, LTN1, FCRL2, CCDC158, LRRC4, RRH, KMT2A, ADRA1A, FAM135A, ABRAXAS2, RXRA, MEGF8, KLHL36, USH2A, SAFB, COX16, NOPCHAP1, MAP4K4, FSIP2, SORBS1, PARD3B, CHRNA4, POF1B, TPM2, CENPF, POLR1A, GPATCH8, MUC16, PCDHB8, HOXC4, DCAF6, NSMCE2, TMEM74, ARHGAP5, FBXW7, FN1, FXR2, DNAJA4, RGMA, NAPRT, PIAS2, PLEKHH1, GIGYF2, DNAH10, BDP1, ZNF177, TTN, CACNB4, KCNK2, NFATC4, TIMMDC1, ITGAL, KIF23, DLGAP1, INHBA, TRIP11, ANKRD35, ZNF81, GREB1L, DNAI4, GNPTG, P2RY10, FOXN4, IKZF2, EDIL3, BRAF, AZI2, AGT, OIT3, FER1L6, NRN1L, PDE4A, UBXN4, PCDHA5, ST3GAL5, CALB1, LRRC14, ARSD, PKD1L2, PACSIN2, PARP9, KLK9, ARPP19, CTNND2, ERBB3, SLITRK2, CCNYL1, GLP1R, SALL1, PEX1, CTTN, ERP44, TAF11, PI15, OR1L8, PCDH17, DVL2, VWA2, SLIT3, CLEC4F, TCERG1, CHD6, PITRM1, MYH7, NEDD8-MDP1, ABCA5, HNRNPA2B1, MAPK14, TNFRSF1A, SULT1E1, GJA4, PLEKHN1, INPP5J, FAM47C, SLC39A1, CPLANE1, CNIH1, ACAN, DSCAML1, SRL, ADAM32, TASL, HBP1, EHD1, DIP2A, ACSM6, HCN1, FBXO15, UPK1B, COL22A1, KDM6A, ZNF682, THAP10, AKT1S1, UTY, SALL2, TRAM1L1, DST, MDP1, MAP2, RALGAPA2, NT5C3B, NRXN3, TMX3, DAGLA, ZIM2, PLCG1, SARDH, EYS, CHPF2, TNNT2, CDC42BPA, CCL19, KIF21A, ZNF208, PUM1, ATP13A2, NR4A1, DSP, GRK2, KCNJ16, SEC14L1, PLA2R1, NUP98, ALDH1L1, VPS13B, DISP1, SLX4, VCAN, WDHD1, GULP1, KDM5B, PALB2, MTHFR, USP47, NKAPL, NBAS, WEE1, ULK4, TMC5, WSCD2, ZGRF1, TRABD2A, IKBKE, TTLL4, CCDC38, PLEKHO2, ATP2A3, CRIM1, RPL27A, FAM227B, SART3, ZNF354B, INO80, SUFU, FHOD3, ILF3, CLK2, APMAP, COL27A1, FRYL, CREBBP, ZNF678, TRPM2, SFTPA2, MNAT1, MYSM1, UBE3B, ZNF565, ICAM5, FLAD1, TNRC6A, FBXO43, KRT86, SCN8A, FRMPD3, ADHFE1, BCHE, OR4C3, IQSEC3, MYO16, BLTP3A, RBAK, MTX1, NAALAD2, PTPRQ, ETAA1, APAF1, FNBP1, CCR2, LAMB2, BCLAF1, UTP15, SCUBE1, POLH, KCTD10, CHMP4A, ZHX1, LSM14A, CHD9, PLSCR1, CTRL, ASXL1, HEY2, TEK, ZHX2, CHRNA3, OLIG3, KDM1A, MCM2, MYCBP2, CAPRIN2, IP6K2, TENT4B, ADARB1, TEP1, SPEF2, RTF2, ADAMTS2, LIMK1, ABHD13, SLC22A7, INPP4B, UBE4B, TMEM168, OR6K2, CDH24, VPS72, KCNMB2, CBLL2, AKAP8L, CRPPA, RBM24, CTNNB1, TCTN2, RB1, LARP6, FOXN1, DAAM1, SLC38A6, IMPDH2, BLOC1S5, ADAR, PCDH1, CNTN2, DOCK3, PRKCH, STXBP5, AANAT, HECW1, IGSF9B, PCM1, PCDH12, DMRTA2, HAUS6, HCN3, IZUMO1, PCDH18, NBEAL1, NUFIP1, CALML4, AASS, EIF2AK4, LUC7L2, RGS22, FLNC, TTC28, CMA1, AUTS2, PAK5, ARID1B, MICU1, IMMP2L, HSP90AB1, SCN11A, SYNE3, OLFML2B, MAPK8IP3, RAB6A, KIF2B, LY75, KHSRP, ODAD2, MESD, SAMD9, DPYD, CACNA1E, SELENOH, PDZD2, GGA3, SLC38A9, PNPT1, RNF208, LRP1B, MSANTD3-TMEFF1, RASA2, BTN1A1, SULT1B1, BMP2, NIPBL, RABGAP1, KLHDC7A, GRIA1, RHBG, CBFA2T3, ART4, KICS2, DHX35, MXRA5, MRPL11, KCNE5, DCAF4L1, FAM234A, XKR4, ALOX15B, ZMAT3, KCNK18, OR8D4, SRGAP1, ATAD2B, OR4C5, ZNF667, BSDC1, LUZP2, CMKLR1, MRC2, NSD1, GABRA1, ITGAV, FIZ1, VEGFD, RAD51, CCDC184, ADGRA2, CCNG2, NBEA, MAT2A, MYO5B, DTHD1, MAP3K7CL, MAP2K3, NCOA4, ZNF440, GPRIN1, ADAM28, KPNA7, KRT40, ATAD1, DDI2, NAALADL2, ALDH1L2, HYLS1, USP15, ERICH6, EYA3, COL1A1, NID1, DHX40, KRT84, SACK1D, OSBPL11, GABRP, MRPL9, ZNF716, C1orf226, DYNC2H1, LMAN1, TMEM214, NR1H2, ELMOD3, GNS, AFG2A, FAM133A, APPL2, WDR27, CLIP4, NUP88, ERAL1, HUWE1, OR2M3, DCAF12, SV2B, ETFBKMT, DDX46, BDKRB2, CD244, PDZRN4, ZNF544, SAMD9L, ADCYAP1R1, ZBTB10, PIK3CA, BCAP29, KDM4D, CRYGC, CACNA1D, MAPK3, KAT2B, KIF17, DUOX1, CAVIN2, ETV1, YBX2, CNDP2, KLHL10, ARHGEF3, FAT1, HACD3, DOCK1, MED13, CCNDBP1, EPHX4, PCDHB7, OR56A4, MYH2, TSNARE1, STX19, LRRC7, IREB2, DPP10, DNAH3, SCGB1D1, MYT1, GHR, FOXP1, DICER1, AKR1B15, DPYSL5, MTIF2

Column: NIHMS525200-supplement-2.xls-Relevant_mut_discovery_screen-Unnamed_1
Genes (1107): CNIH1, ARHGEF38, TMEM245, STAG2, ABCA13, UPK1B, GABRA1, LHX2, PLPPR3, MED12L, FBXW7, TNFRSF1A, TMC5, NUP133, WAC, PLA2R1, RELN, CCNYL1, DST, NAPRT, ETAA1, KLHL11, PPP1R14D, SLC34A2, LIMK1, PRSS3, TYK2, KLHL10, CETP, PI15, ODAD2, OR6K2, ANK3, ALS2CL, CA5B, PTPRD, DOCK1, OPLAH, ATP11B, POLR1A, CREBBP, GRIK2, DHX35, NCAM2, SNRNP200, LRRC4, SIRT1, LRP2, SSH2, MYEF2, VWA2, SRARP, DNAH5, PCDHGB2, GNS, CTNND1, FBXO15, CEP89, ATP13A2, RLF, BRMS1L, CEP128, CLDN16, FLNC, SLC39A1, CCNG2, MBD4, NTRK2, CSTF2T, CUL9, BEND5, HIVEP3, DDX46, NKAPL, ZIC1, CHD6, AICDA, RTL10, BCLAF1, ST3GAL5, CAPRIN2, INPP5J, ARPC5, SLFN13, TIMMDC1, CLMN, IGSF9B, HYCC2, GALNT1, ENTPD1, STEAP3, PDZRN4, DNAJA4, VCAN, NT5C3B, LRP1B, RYBP, WDR27, GULP1, THSD7B, CEP192, CD68, MAP7, PRRC2C, TRIM55, TTC13, LY75-CD302, DGKG, MNAT1, LARP6, HYLS1, YBX2, INSL5, ZBTB10, PAK5, CTTN, MAT2A, WEE1, KCNK18, PER3, UGT2B4, NDOR1, ATM, ATP10B, KRT86, SLC6A19, DPP7, SAMD9, MAPK14, CBFA2T3, C4orf17, ERAL1, NAV3, MAPK3, SLC38A9, FRYL, RAB6A, CD200R1, STUM, ADCYAP1R1, CTNND2, LMAN1, CIITA, MAP3K7CL, PLA2G4A, GNAS, FBN3, FKBP14, ABCC3, HRNR, EPG5, LAMB2, FRMPD3, MSLN, ZNF654, DMRT1, SLC12A1, KMT2C, PHLPP1, BLTP1, NR4A1, MAP3K11, DCAF12, TEX10, MAGI3, ALOX15B, NBEAL1, MCCC1, DTHD1, CREM, URB2, CCL19, IP6K2, LRGUK, ZNF560, KAT7, ZNF354B, TCERG1, NUP88, ZNF608, ZSCAN12, NUP42, LTBP1, CAP2, MCC, CHMP7, CLK2, NFATC4, NEK4, CFL2, ERLIN2, RAPGEF2, SEC14L1, SELENOH, KCNJ16, CYP4F11, PROCR, BCAP29, SND1, DHX40, SORBS1, ACTB, PCDHB7, RFX2, SKA3, ANAPC4, RHOB, PPP1R3G, DENND4A, DNAH6, ITGAV, RREB1, LEF1, ILK, ADGRV1, NLRP2, EYA3, BAAT, AASDH, GDE1, RABGAP1, USP34, SRGAP1, MYSM1, BACE2, KLHL36, PRDX1, TASL, MICU1, BCLAF3, TRPC7, SH3PXD2A, ACVR2A, DMPK, RHOA, EPHB1, PLOD2, RALGPS1, RXRA, SYNE2, CHEK2, GGTLC2, OR2M3, HEATR5A, SCUBE1, FAM135A, PCDH12, TPM2, APOB, ATP4B, FOXN4, FOXP1, NUP98, ZMAT3, NT5C1B-RDH14, FBXO43, ALDH1L1, APOBEC3G, PHLPP2, CLEC4F, ZNF85, TMEM74, STX19, LDLR, TTN, ZNF573, MUC16, PLB1, MDP1, OR4C3, KMT2D, ITGAE, TTC28, RAB25, UBE4B, HUWE1, PDE4A, PCDHB12, DCAF6, BBX, KLHDC7A, ZNF682, PLEKHN1, GREB1L, CCDC38, PCSK1, CFAP210, ARFGEF2, NLRP12, UBN2, OR4C5, CHPF2, LUC7L2, PANK2, FAM131A, VPS33A, MED13, KRT40, DPYSL5, CFAP61, PIF1, PTPRM, MXRA5, PLEKHA8, NPHP3, ROR1, SLC17A2, FAT1, ZNF18, NEDD8-MDP1, ADAR, SIN3A, PROB1, CCDC158, AANAT, KRT35, CALB1, GDNF, CCDC73, CALML4, MYO16, NRN1L, TRIP11, PNMA8B, GPA33, ST8SIA6, DVL2, LRRC7, AP1G2, TEX15, FOXN1, PLSCR1, NBN, METAP2, KDM5B, CAPSL, ABCA5, SLFN11, MAPK8IP3, ATRNL1, RHOT2, ERICH6B, FOXQ1, PIK3CA, PACSIN2, ZNF202, SLC44A2, ANKK1, SOX5, CFAP47, WDHD1, USH2A, TAAR6, PCNX4, TAF5, ZNF678, DNAJA1, DCC, ITGA10, ADAM29, SPTAN1, SHBG, FAM234A, AKNAD1, CENPF, NOC3L, DNAH9, SPAG1, HAUS3, ANKRD11, CES1, HNRNPA2B1, GPRIN1, ZNF462, KHSRP, SPEF2, ANK2, DPP10, POLD3, ZNF428, PALB2, PDE4DIP, GGA3, FCRL2, ACAN, ZNF470, SALL2, UTY, RALGAPA2, PEG3, GOT1, ATAD2B, CPSF2, TRPV3, FOCAD, DCAF4L1, ATAD5, NBEA, HACD3, DNA2, ATRN, ZNF365, ING1, KDM1A, ANK1, CPLANE1, LRRC17, TDG, KIF2B, HERC1, TMEM117, DAGLA, CUL4A, APPL2, RIOK2, ZNF565, OR11G2, NOS3, GAB2, ACOD1, ODF2, FSIP2, ULK4, DPYD, BMP2, ART4, MTHFR, TRIM45, PRKACG, CHRNA3, VAT1, LARP4B, RNF19B, RRH, SFTPA2, KCNA2, ZNF208, APAF1, KCNJ12, APCDD1L, COIL, EHD1, SORCS1, MYH2, MAN1B1, RAD51, ILF3, CTRL, TMEM223, FASTKD2, ZNF674, ARL14, MYCBP2, ABCA2, POF1B, HYAL2, RGS22, UBASH3B, SPEN, KRTAP10-9, RASA2, RBBP6, SLC26A4, WSCD2, SETDB2, DOCK3, CSE1L, ZNF544, SUFU, IMPA1, ADARB1, RUNX1T1, TCN1, KCND1, SLC10A5, BCAT1, IZUMO1, SACK1D, THAP4, ELF3, LRRIQ1, ICA1L, RELL2, C1orf226, SIX4, ETFBKMT, PTPRQ, CDAN1, LAMA2, CLIP4, ERICH6, DLGAP1, TMED6, CMAS, CAPRIN1, SLC17A1, ZNF513, CERS4, OTP, TSNARE1, CMA1, LY75, ZNF521, OSBPL11, KRT222, ZNF335, SCGB1D1, ITPR2, MGA, NOPCHAP1, ADAMTS12, SCN7A, B9D1, TTLL4, PPP1R9A, TG, SCNN1B, EYS, CDC42BPA, SAFB, ABCA10, LRRC61, SESTD1, TXNDC5, LTN1, DDI2, CDC37, CFAP70, HIBADH, PFN2, MAP1B, PLPPR1, KLK9, SRL, HBP1, BCOR, PARPBP, CDKN1A, AMER3, TTC14, SPG11, PABIR3, GRIK3, GIGYF2, FOXRED2, TOM1, ERP44, GNPTG, SERINC4, EFHC2, SCN10A, HACL2, PCDH9, OR9I1, PPP2R3A, CMKLR1, BTN1A1, NRAS, PWP2, ANLN, FXR2, NEO1, VSIG10L, CTCF, THOC6, PLEKHH1, TMTC4, DENND2B, ADD3, KAT2B, ZNF318, MSANTD3, CLASRP, PCDHGB6, CLPX, PPP4R4, ARPP19, SARDH, BSDC1, ANO4, LUZP2, PUM1, KDM6A, CBLL2, ZDHHC17, HMCN1, YWHAE, PTPN1, UBR4, RBAK, SYCN, LRFN5, EHBP1, ANKRD35, WDR33, IMMP2L, ZNF81, ARHGEF3, FANCD2, MEGF8, ZNF716, FNBP1, PATL2, NUP93, ABHD13, STX1A, AHCYL2, MIER1, ZIM3, TMIGD3, BLTP3A, ZNF624, UTP15, ZHX2, HOXC5, MROH7, PCDHA5, BSN, PIAS2, GNAO1, SGSM1, CNDP2, ARL6, KPNA7, PKD1L2, SLIT3, AKR1B15, PRDM2, DSP, SLC25A12, PHIP, FANCM, ZNF35, RTF2, TBPL1, TAF11, EPHX4, SALL1, HELLS, ZNFX1, MIB1, ULK2, ZNF177, ZNF287, ITGA8, CCR2, CHD4, ARID1A, CACNA1E, DHX32, CDON, MDN1, SPTBN4, COL5A2, PSME2, SULT1E1, EIF4G3, PGM2, NIPSNAP1, NSMCE2, DNAAF10, MRC2, CTNNB1, ZGRF1, CHRNA4, POLH, EDIL3, CST9L, GRM4, HEY2, PRX, APMAP, ADGRL3, CCDC69, FANK1, ZSCAN1, PDE6C, IL23R, CSRNP3, VEGFD, PRDX4, DNAH2, OBSCN, BDKRB2, SLC22A3, CACNG5, TCTN2, ETV1, PCBP1, ARMC5, TMED7-TICAM2, OR10G9, ADAMTS16, CUBN, ADAM32, RPL27A, RFWD3, FOXP2, SV2B, IMPACT, NT5C1B, EML3, SLC38A6, RB1, SLAMF6, TRPM2, NBAS, HECW1, PEX1, LRRC14, ADHFE1, FOXF1, FGFR3, COL21A1, MED12, DNTT, SCN11A, LRIG1, SART3, NME7, UBR5, AKT1S1, ALDH1L2, DAZAP1, HAUS6, TMEM126A, ACOT12, CLK3, TMEM168, BCHE, ASXL1, ZNF397, COX16, SLC15A2, SSC5D, RBM10, SAMD9L, SLK, DYNC2H1, IQGAP2, CFAP69, SMYD4, BLOC1S5, OLIG3, ZNF264, PCDH1, COL22A1, TSGA10, KMT2A, CENPQ, CDH24, DOCK7, ZNF214, RAB11FIP2, PKN2, OVOL1, DEK, CRIM1, CACNB4, CCDC17, CHMP4A, FER1L6, ENOX1, ENPP1, TBC1D31, PDZD2, EP300, TAMM41, SON, SMC1B, HCN1, SYNE3, NLRP5, STXBP5, KDM4D, HDAC7, DCAF1, TLDC2, STAM, IMP3, CUL3, ADGRL1, INO80, CNTNAP1, PCDHB8, TNNT2, DRC8, DMRTA2, PMS2, SLC9C2, MADCAM1, LYST, KCNK13, GRK2, AFG2A, NR1H2, RYR3, ZNF292, ABRAXAS2, CDH23, SLX4, TMC3, NSD3, MAP2, FAM47C, PHKA2, JAKMIP2, RYR2, GRIN3A, PARD3B, CNTN2, GRIN2D, AHR, MOV10, TEK, SCN8A, AGT, UPF3B, DSCAML1, UBTF, XKRX, JUP, ARHGAP5, MAST4, NME8, MCM2, MESD, MAGEB4, KCNMB2, RAD54B, APBB1IP, MCFD2, PAM, KICS2, PCNX2, NCOA6, LIPG, SRRM3, LEO1, LPAR6, GRIA1, VPS13D, MLC1, RNF208, PITRM1, STING1, PHAF1, KCNU1, DCHS2, SLC15A1, NPR1, CACNA1D, TEP1, BRF2, MAMDC4, DAAM1, PHF3, KCNK15, SELP, CARNMT1, CMYA5, CD244, FN1, AKAP8L, KCTD10, TENT4B, FAM133A, FHOD3, CFAP46, KLK3, MAP2K3, SLITRK2, ADAM8, BMS1, ARSD, NUFIP1, KCNK6, TNNT3, FAM227B, MACF1, SYT1, PRKCH, NF1, TNFRSF14, PLD5, RBM24, ZHX1, TRAPPC6B, OR51B6, AASS, DEPDC1B, XKR4, ANAPC7, ABCC9, CEP70, NAALAD2, OR6C1, MEPE, GPATCH8, ZNF616, ELMOD3, ASXL2, TOMM34, KIF7, FOXE3, HNRNPD, HOXC4, IMPDH2, KIF23, UBXN4, DUOX1, WWC1, DNAI4, DISP1, NSD1, MYH9, GABRP, CR2, MYO5B, PCDH17, AQR, ZNF667, PABPC1L, TBKBP1, TP53, NEB, ZNF804B, GHR, MRTFA, TBX2, IREB2, MID2, CRYGC, EIF3I, SLC9A2, TMX3, FLAD1, SLC44A3, MYT1, PLEKHO2, OIT3, THAP10, B4GALNT3, EIF2AK4, INTU, ST8SIA1, DIP2A, WWC2, GJA4, OR1L8, RGMA, CAVIN2, SMCHD1, VPS13B, INHBA, KIF21A, HSP90AB1, PARD6B, NIPBL, HHEX, CLUH, AZI2, P2RY10, ZNF382, UHRF2, CASP5, TOX, SLC9C1, NDC1, PNPT1, KNTC1, CCNDBP1, ADGRG4, KLF3, DEFB127, UBE3B, NAALADL2, COL27A1, MRPL11, TNRC6A, ZNF583, IKZF2, PCDH18, FCHO1, CPD, ACSM6, ICAM5, ADAMTS2, CCDC57, GNA13, PLXNA4, SNX25, FCRL1, OR8D4, VPS72, DAGLB, FIZ1, COL1A1, PCM1, RNF149, CHD9, ATOSA, NID1, MTIF2, TTC39B, FLT3, CNPPD1, CHRM3, AMBN, TMEM35A, OR56A4, KHDRBS2, WASHC4, SEC24C, QSER1, CDKAL1, SP140, DNAH3, NRXN3, TMED7, INPP4B, ACAD11, USP1, ID1, ITGAL, USP47, AGO1, KCNE5, IFT172, ASPM, GLP1R, OLFML2B, RHBG, MGP, ZNF440, TRAM1L1, PRKAR2A, C11orf65, SLC22A7, KCNK2, IQSEC3, CCDC184, ERBB3, LEMD3, BCAS3, PLCG1, ATAD1, MYO1D, VN1R1, MRPL9, UNC80, RBMX, ETV5, DICER1, ZNF423, RPF2, MYH7, WNK1, MTX1, RAB8A, SELENOV, PI4KA, VPS29, CRPPA, TRABD2A, RAI2, BIRC6, NRK, HYCC1, BRAF, GNB5, PARP9, ATP2A3, ADRA1A, PDZRN3, KCNAB2, OR8U1, ADAM28, TBC1D19, ADGRA2, ZNF418, IQCN, ADGRE3, ARHGEF2, RER1, KIF17, WNT7B, MAGEB5, SULT1B1, KRT84, AGMO, USP15, TMEM214, DLD, CCT8, DPH2, SLC25A11, AUTS2, TIMM23B, MAP4K4, ARID1B, BDP1, HCN3, DNAH10, SH3D19, KLHL30, CNOT1

Column: NIHMS525200-supplement-2.xls-Relevant_mutations_by_tumor-Gene_Name
Genes (1100): ITGAV, UTP15, GRIN3A, BSDC1, RAB25, CNTNAP1, DHX40, ST3GAL5, STUM, ARHGEF2, COIL, KCNAB2, PCBP1, DNA2, CSRNP3, HAUS3, EPHB1, PLB1, CFAP210, SORBS1, ART4, MYH9, UBN2, DNAI4, ZNF560, TMX3, TPM2, FBXO15, SORCS1, CTTN, VEGFD, COL27A1, MICU1, PRRC2C, SEC14L1, PDE4A, LRP2, MDP1, MED13, ZNF470, MEGF8, HYAL2, RAI2, POLH, OR2M3, CREM, OR56A4, DNAH10, DEFB127, CCDC158, PCDHA5, TNNT2, KLF3, PLA2R1, SSC5D, CCNDBP1, CHD9, ETAA1, KAT2B, PCDH9, RUNX1T1, TENT4B, SLC25A12, PDZD2, DCHS2, ADRA1A, DNAH6, DMPK, MBD4, SNX25, FIZ1, ID1, EPHX4, EIF2AK4, ZNF616, SPTBN4, MTHFR, ZNF674, SYNE2, SCN10A, SARDH, AQR, THOC6, NF1, LY75-CD302, DEK, ZBTB10, DEPDC1B, NDC1, NSMCE2, ITGAE, AICDA, BACE2, FN1, BCOR, CYP4F11, BSN, ACAD11, THSD7B, INTU, MAGEB5, QSER1, LYST, FOXP1, PCDHGB2, HIVEP3, PARD6B, PDE4DIP, RAB8A, NIPBL, C1orf226, LEO1, UBTF, MIER1, CCDC57, RLF, VCAN, HYLS1, FOXN4, MAP2K3, KRT222, ZIM2, ERBB3, ATP4B, RBMX, CREBBP, MAP1B, FANCM, LHX2, OR10G9, ATP2A3, BLTP3A, SLC22A7, TMEM126A, UHRF2, MAPK8IP3, APBB1IP, SLC9A2, UBXN4, CTRL, ATOSA, SLK, APOB, DSP, NDOR1, NCAM2, JUP, DAZAP1, OLFML2B, CDON, PEX1, PCDH18, SGSM1, INPP5J, SLC22A3, FAM47C, SAMD9, SALL2, SLC10A5, ETV1, CUBN, SLAMF6, PHIP, TSNARE1, FANCD2, MYEF2, POLD3, DPP10, ZHX2, NUP133, RAB6A, ADGRG4, AMBN, DSCAML1, ICA1L, PRKAR2A, RAD51, ADGRV1, RNF115, DTHD1, CFAP46, CFAP70, DCAF6, ALDH1L2, LY75, FRMPD3, LEMD3, GHR, PPP4R4, CMKLR1, KHDRBS2, KLHL10, GDE1, KPNA7, FBXW7, DPYD, APMAP, UBASH3B, RHOA, HELLS, ATRNL1, FANK1, GABRA1, DENND2B, TRABD2A, VN1R1, PRKACG, SUFU, LMAN1, ADAMTS12, MAP3K7CL, PCNX4, PHAF1, PRDM2, SPTAN1, POF1B, ZNF177, VPS29, WAC, WNK1, ABCA2, CACNA1D, P2RY10, KRT86, ADGRL3, CALML4, HHEX, PDZRN4, SIRT1, NRXN3, CTNND1, PCDHB8, PCDH12, CNIH1, CUL9, OSBPL11, URB2, ATP11B, CACNA1E, ETV5, COL21A1, ADAMTS2, GNA13, FOCAD, GPATCH8, SLC44A2, MSANTD3-TMEFF1, NUP88, HMCN1, IREB2, MADCAM1, SLC39A1, UBR4, ABRAXAS2, ANLN, TMEM214, IMPDH2, XKR4, CCDC69, SMC1B, CPD, COL1A1, SELENOH, CHRM3, USP1, AHR, PCM1, BCAS3, MDN1, HECW1, TRIP11, ATAD5, ZSCAN1, MYCBP2, HDAC7, OIT3, TBC1D19, AKAP8L, LRP1B, PLA2G4A, TRAM1L1, ZNF544, SV2B, EYA3, FOXQ1, CEP70, HIBADH, CCNYL1, SKA3, BRF2, DNAH3, GULP1, PPP1R3G, HBP1, ROR1, PER3, PGM2, PTPRQ, MAN1B1, PLOD2, ITPR2, IQCN, NUP93, KHSRP, MACF1, CNDP2, BLOC1S5, MYSM1, BCAT1, GPRIN1, PHF3, SPEN, PLEKHO2, KCNK13, TEX15, ST8SIA6, STING1, IL23R, SLC6A19, APCDD1L, CLK3, IKZF2, COX16, TOM1, CFAP47, LARP6, HCN1, ZNF287, METAP2, WWC2, PLXNA4, MAPK3, KLHL11, ZNF292, CHRNA4, ADD3, NOC3L, NFATC4, PLEKHA8, CFAP69, ACVR2A, NEK4, KAT7, TNNT3, AGT, KCNK2, CTNND2, DDX46, MYO5B, ARID1B, ARL14, STX19, RREB1, LAMB2, EFHC2, HACL2, LRRC17, ATM, ZNFX1, ZNF608, AGMO, SLX4, FAM133A, MGP, PLD5, SLFN13, FCRL1, MAP4K4, DAAM1, RALGPS1, DOCK3, IKBKE, RTF2, PDZRN3, CARNMT1, OR8U1, ASXL2, NAV3, COL22A1, ZNF462, PABIR3, MYH7, FBXO43, ILK, GNB5, PKD1L2, MXRA5, TMC3, HNRNPD, ULK2, LTBP1, RELL2, SAMD9L, CIITA, BRAF, HOXC5, CCT8, LRRIQ1, WNT7B, TTC28, MIB1, LRIG1, TBX2, MESD, SRRM3, NID1, DCAF1, ODF2, CAPRIN1, GAB2, ABCA10, TMEM35A, SFTPA2, TRIM55, TMC5, RNF149, PRSS3, SCNN1B, KCNMB2, MAMDC4, MYO16, DPYSL5, KCNK15, TTC14, CCNG2, LSM14A, KDM1A, ALOX15B, CBFA2T3, ING1, IMPA1, SRL, FAM131A, KCNJ12, WDR33, SLC34A2, MCC, UPK1B, DNAAF10, DGKG, AP1G2, APOBEC3G, GIGYF2, MAPK14, LIPG, AKT1S1, CENPQ, PIF1, ZNF208, BEND5, FAM227B, CR2, CDC42BPA, ABHD13, HSP90AB1, B4GALNT3, CHRNA3, APPL2, DOCK1, NKAPL, KCNU1, CD68, PWP2, NTRK2, SAFB, SPG11, DLD, AFG2A, GNAS, WSCD2, HERC1, TBC1D31, ADAM28, ARFGEF2, HNRNPA2B1, PAM, CNOT1, CLEC4F, MAST4, VPS72, SCN8A, CMA1, GNPTG, MAGEB4, WWC1, TAAR6, DVL2, EHBP1, CDKN1A, SLFN11, IMMP2L, CCDC184, NUP98, CEP89, STEAP3, RBAK, TAMM41, ADAM29, MRTFA, CNPPD1, PCDH17, SND1, SYT1, FCRL2, MEPE, NEB, CBLL2, OPLAH, PPP2R3A, CES1, TNFRSF14, CAPRIN2, FOXE3, CHD4, SP140, ARHGAP5, NSD3, SLC44A3, MUC16, SLC26A4, ITGA8, DDI2, MRPL9, ZNF654, GRIN2D, GABRP, BDKRB2, PITRM1, ENPP1, CD200R1, ZNF81, KIF2B, BMP2, SMCHD1, YWHAE, VPS33A, SYCN, PCDHB12, NBEAL1, TNRC6A, MNAT1, DST, MID2, ZNF418, NIPSNAP1, BCLAF1, AASDH, KRT84, KCNK18, RYR2, DCAF12, UNC80, ZNF365, THAP10, NAALAD2, PUM1, ZNF85, PRDX1, PATL2, POLR1A, FOXN1, FBN3, SON, ERAL1, HUWE1, PCNX2, USP15, EIF4G3, INPP4B, COL5A2, PHKA2, TBPL1, CD244, STXBP5, TNFRSF1A, TIMMDC1, LRRC4, OR6C1, BDP1, BRMS1L, ZNF18, SLC9C1, UBE3B, NT5C1B, TCTN2, RASA2, KDM5B, CCR2, SELP, SLC25A11, FLAD1, BCLAF3, NUP42, FLT3, IMPACT, ZDHHC17, PHLPP2, HEY2, PROCR, YBX2, LPAR6, AGO1, RHBG, LARP4B, TMED7, VSIG10L, CHMP7, KLK3, PCSK1, ANK3, ERICH6B, SMYD4, NR4A1, SULT1B1, DHX35, DMRTA2, OR4C13, MRC2, TTLL4, ATAD1, CAVIN2, INHBA, FLNC, KCNJ16, EYS, ERICH6, ADAM8, ATRN, SOX5, ZHX1, SULT1E1, TXNDC5, LRRC7, MED12, PLEKHH1, CFAP61, RYBP, NBEA, CLIP4, DHX32, RBM10, FXR2, AKNAD1, ARL6, DISP1, THAP4, DAGLA, CRPPA, TMTC4, MAT2A, ATP10B, PPP1R9A, EDIL3, MAP2, CCDC73, ALDH1L1, SLC9C2, RFX2, OR51B6, AASS, SETDB2, RNF208, TTC39B, SRARP, TEP1, KCNK6, WDHD1, ELMOD3, GJA4, KLHL30, CMYA5, FGFR3, DRC8, TOX, PMS2, PLSCR1, CSE1L, GRIK3, ILF3, HAUS6, NBAS, ZIC1, ZNF583, DPP7, ADORA3, PANK2, BIRC6, CETP, STAG2, AUTS2, CLPX, ENTPD1, DICER1, NUFIP1, DENND4A, UGT2B4, ZNF624, CTNNB1, NLRP5, HCN3, H3C10, BBX, RAPGEF2, INSL5, ZIM3, B9D1, CAP2, BCAP29, ANKRD11, AKR1B15, RABGAP1, NT5C1B-RDH14, ASXL1, BLTP1, KRT35, RB1, CRIM1, RGMA, TMEM117, SPEF2, TRAPPC6B, TMEM223, GRIK2, PKN2, VAT1, RFWD3, CNTN2, OR11G2, NRK, MTIF2, CSTF2T, TG, GDNF, ZNF573, PCDHB7, NRN1L, DOCK7, ADCYAP1R1, CEP128, MYH2, KLHDC7A, PNLIPRP2, SART3, FASTKD2, CASP5, ZNF35, CTCF, SALL1, ADHFE1, ARID1A, ZNF354B, ABCA5, CCDC17, NEO1, TMEM245, DNAH2, SESTD1, CERS4, ALS2CL, RAB11FIP2, MYT1, SCN11A, ZMAT3, SACK1D, CPLANE1, C4orf17, ANO4, SLC15A1, CFL2, PLEKHN1, NCOA4, UBE4B, RALGAPA2, HEATR5A, TRPM2, ANKK1, GNS, NR1H2, PTPN1, ZNF521, SLC38A6, IMP3, DNAH9, NOS3, EPG5, NT5C3B, SCN7A, MGA, CDAN1, ADAMTS16, CLASRP, KCND1, NLRP12, ZNF682, KNTC1, WASHC4, RELN, GREB1L, LAMA2, FAM135A, JAKMIP2, SLC38A9, ANK1, OR4C3, TCN1, DUOX1, FER1L6, TSGA10, SLC12A1, FHOD3, PI15, KMT2A, ARPC5, LUZP2, RIOK2, TAF5, ZNF318, ZNF335, CCL19, CMAS, FNBP1, ARSD, ZNF565, CUL4A, UPF3B, PFN2, SCGB1D1, TOMM34, TTN, SEC24C, IZUMO1, WDR27, TRPV3, ACOT12, CHPF2, STAM, FAM234A, IQGAP2, CHD6, ADGRE3, BMS1, TEK, RRH, CALB1, SRGAP1, DYNC2H1, ZNF382, ANAPC7, ERLIN2, ADARB1, SH3D19, DAGLB, MCCC1, MSANTD3, DIP2A, ZNF440, OR4C5, LRFN5, PPP1R14D, SERINC4, PARP9, EHD1, ZNF428, CDC37, ZSCAN12, RBM24, CEP192, CDKAL1, ABCC3, MED12L, TRPC7, ELF3, FSIP2, RNF19B, TTC13, LDLR, ADAR, ATP13A2, SIX4, MROH7, STX1A, GRK2, TASL, ZNF397, MAGI3, HYCC1, PRX, ODAD2, DNAJA4, TBKBP1, UBR5, EP300, PRKCH, GRIA1, KCNE5, AZI2, PALB2, AHCYL2, USH2A, KRTAP10-9, DPH2, ABCA13, ZNF423, HRNR, SPAG1, EML3, VWA2, NRAS, MYO1D, CAPSL, TMED7-TICAM2, RXRA, RPF2, KLK9, CST9L, ARHGEF38, SSH2, FOXRED2, SYNE3, LIMK1, SH3PXD2A, SCUBE1, TLDC2, NME8, GOT1, PCDH1, MAP7, TAF11, ADAM32, LRRC61, DLGAP1, PRAMEF11, RGS22, LRGUK, NLRP2, APAF1, NSD1, VPS13B, CCDC38, FRYL, SLITRK2, FOXP2, ICAM5, MAP3K11, DNAH5, CA5B, ITGA10, ZNF202, ACTB, SLC17A1, PTPRM, ARMC5, MRPL11, ERP44, BCHE, OR1L8, MOV10, CLMN, SLC15A2, HYCC2, ULK4, OVOL1, OR6K2, LTN1, KDM6A, VPS13D, TP53, PAK5, KIF21A, SLIT3, GLP1R, CDH23, TMED6, ACAN, NPHP3, ZNF264, HACD3, PTPRD, ACSM6, GPA33, BAAT, PRDX4, CUL3, TMEM74, ENOX1, IQSEC3, SLC17A2, KMT2C, CLK2, TMEM168, UTY, PIK3CA, NPR1, PDE6C, PACSIN2, RER1, MCFD2, GGA3, PHLPP1, PSME2, USP47, NME7, CRYGC, FAT1, ADGRA2, RHOT2, DMRT1, OTP, ETFBKMT, RAD54B, NCOA6, ANK2, EIF3I, KCNA2, RYR3, RHOB, PARD3B, OR9I1, MLC1, ABCC9, FOXF1, ITGAL, CDH24, KCTD10, ATAD2B, OR8D4, IP6K2, ASPM, USP34, IFT172, PARPBP, FKBP14, KIF7, PI4KA, LRRC14, MCM2, LUC7L2, GNAO1, CACNB4, TDG, TCERG1, NAPRT, KICS2, FCHO1, CACNG5, KIF17, SNRNP200, GGTLC2, DCAF4L1, ZNF667, GRM4, ZNF716, XKRX, ZGRF1, DNTT, ARPP19, LEF1, GALNT1, KIF23, ZNF513, PLCG1, PNPT1, DNAJA1, ZNF214, TYK2, KRT40, AMER3, TRIM45, PCDHGB6, IGSF9B, ST8SIA1, BTN1A1, WEE1, CLDN16, CENPF, ANAPC4, ACOD1, NAALADL2, RTL10, INO80, TEX10, KLHL36, SIN3A, CPSF2, DCC, ARHGEF3, RBBP6, SHBG, CHEK2, NBN, PIAS2, MTX1, ANKRD35, OLIG3, ZNF804B, OBSCN, AANAT, KDM4D, ADGRL1, ZNF678

Column: NIHMS525200-supplement-4.xlsx-Prevalence_screen_design-Unnamed_0
Genes (108): NUP93, ERBB3, STAG1, MAP4K4, PDS5A, ESCO2, WAPL, ELF3, STAG2, CASP5, NEIL3, PIK3CA, PARP1, MUTYH, FANCA, ASXL2, MYCBP2, RAD51C, POLE, RAD51, SMUG1, HRAS, BCOR, ARID1A, APEX2, ATM, FANCE, SMC3, FANCM, REC8, OGG1, RAD21, RAD54B, CSE1L, SLX4, MAP3K7, NLRP5, FBXW7, CREBBP, PDS5B, BRAF, BRIP1, EP300, FANCB, POLD1, POLN, RAD50, ARHGAP5, LIG3, KMT2C, KIF2B, ESPL1, KHSRP, SMC1A, IREB2, KDM6A, MYSM1, SMCHD1, PNKP, EXO1, NIPBL, MBD4, UNG, STAG3, KRAS, FANCL, MPG, AGO4, NSD3, CHD6, NRAS, FANCD2, XRCC1, FGFR3, FANCI, MAPK14, KMT2A, FANCG, CHEK2, DHX32, FAN1, FANCC, NOTCH2, BPTF, NBN, MAPK8IP3, ASXL1, FANCF, NCOR1, ILK, RB1, TP53BP1, PALB2, TOP2A, ESCO1, DISP1, ERCC2, BCLAF1, PTEN, MSH4, MLH1, BRCA2, NOTCH1, APEX1, TP53, SMC1B, PMS1, RAD18

Column: NIHMS525200-supplement-4.xlsx-Rel_mut_preval_screen_60_5-Gene_Symbol
Genes (61): ERCC2, NBN, CREBBP, FGFR3, SMC3, NSD3, KDM6A, KMT2C, TP53BP1, NOTCH1, BRCA2, FANCA, MAP4K4, APEX1, PIK3CA, FANCC, TP53, BPTF, MBD4, ESPL1, STAG1, POLD1, APEX2, SMUG1, EXO1, STAG2, ARID1A, POLE, FANCM, NIPBL, RB1, PARP1, RAD54B, ATM, WAPL, FANCI, MAPK8IP3, MAU2, ESCO2, KMT2A, SMC1A, CHEK2, RAD21, FANCF, KHSRP, ERBB3, FBXW7, SLX4, NCOR1, SMC1B, MSH4, NOTCH2, EP300, MYCBP2, BRAF, ASXL2, PALB2, MUTYH, HRAS, PDS5B, NUP93

Column: NIHMS525200-supplement-4.xlsx-Relevant_mut_by_60_5_tumor-Gene_Name
Genes (64): ILK, SMC1B, FAN1, NSD3, PIK3CA, NBN, BPTF, SLX4, FANCA, MUTYH, ASXL2, PARP1, RAD21, STAG1, STAG2, EP300, APEX1, KMT2C, MAU2, SMC3, FBXW7, SMUG1, ATM, CREBBP, RB1, ERCC2, BRAF, MBD4, KMT2A, CHEK2, MSH4, RAD54B, EXO1, HRAS, NOTCH2, BRCA2, ELF3, MYCBP2, TP53BP1, ESCO2, SMC1A, POLE, FANCF, APEX2, PALB2, ARID1A, PDS5B, NIPBL, ESPL1, MAPK8IP3, NUP93, NCOR1, POLD1, KHSRP, FANCI, KDM6A, TP53, ERBB3, WAPL, FANCC, MAP4K4, FANCM, FGFR3, NOTCH1

Column: NIHMS525200-supplement-4.xlsx-Genes_in_Prevalence_Screen-Gene_name
Genes (99): FANCC, SMC1B, ESCO2, NBN, UNG, ELF3, REC8, PIK3CA, MYCBP2, PALB2, TP53BP1, ATM, AGO4, MBD4, MAPK14, BRIP1, PNKP, RAD54B, KIF2B, NEIL3, BPTF, ASXL1, MPG, RAD51, FANCF, NCOR1, POLN, ARID1A, DISP1, TP53, RB1, APEX2, OGG1, CASP5, NRAS, NLRP5, CHEK2, SMUG1, PDS5B, SLX4, ASXL2, SMC1A, RAD18, STAG1, FGFR3, FANCL, NUP93, KRAS, MAP4K4, HRAS, ERBB3, SMC3, TOP2A, NIPBL, BRCA2, NOTCH2, FANCM, MAPK8IP3, WAPL, FANCI, ESPL1, MLH1, NSD3, PTEN, MSH4, NOTCH1, CSE1L, LIG3, BCOR, ESCO1, IREB2, FANCB, POLD1, PARP1, EXO1, POLE, KMT2C, FANCA, PMS1, RAD50, KHSRP, KMT2A, MUTYH, SMCHD1, RAD21, XRCC1, MAP3K7, FANCD2, BRAF, ERCC2, EP300, FBXW7, FANCE, CHD6, ILK, STAG2, STAG3, MYSM1, PDS5A

Column: nihms525200.nxml--Unnamed_0
Caption: verified 219, of which 214 were confirmed to be somatic (94.7%) (Supplementary Table 3). **Table 1**  Genes frequently mutated in UBC assessed through exome sequencing or targeted Haloplex resequencing (n=77)GENEARID1ASTAG2KDM6APDZD2MYCBP2LPHN3CREBBPEP300ATMTP53RREB1PIK3CAWHSC1L1MYO5BMLL2FGFR3TEX15BRAFERCC2MAPK8IP3MLLNUP93STAG1RB1FANCAMLL3NOTCH1ASXL2
Genes (27): EP300, KMT2A, PIK3CA, ASXL2, CREBBP, KDM6A, NOTCH1, FANCA, STAG1, ADGRL3, MYO5B, FGFR3, TP53, MAPK8IP3, ATM, STAG2, KMT2C, BRAF, ERCC2, RB1, ARID1A, RREB1, TEX15, NSD3, NUP93, MYCBP2, PDZD2
